Paper: PMC9284688
Source: Rummagene, which extracts columns of genes from supplementary tables. Genes are given as human symbols even where the study used another organism, and not in the table's order.

Column: 40104_2022_730_MOESM1_ESM.xlsx-HS_vs_CON_in_Females-Gene_symbol
Caption: A total of 3**1**  Additional file 1: Table S1. Full list of the DEG for each pair of comparison
Genes (263): ABHD17A, ACACA, ACAP3, ACBD5, ADAP1, ANAPC11, ANAPC2, ANKRD11, ANTKMT, AP2A1, AP2M1, AP5Z1, APELA, ARFRP1, ARHGDIA, ASB10, ASPDH, ATP5F1D, AURKAIP1, B3GALT6, B3GNT8, B9D1, BAHCC1, BAIAP2, BASP1, BCAM, BCAR1, BCL2L1, BICRA, BRD1, BRF1, CAPN15, CASKIN2, CASZ1, CBFA2T3, CCBE1, CDC42EP5, CDKN1C, CDKN2C, CEP131, CHMP1A, CHPF, CHTF18, CLDN5, CLTA, COL18A1, COL4A2, COL6A2, COMTD1, CRIP2, CSPG4, CSTB, CTBP1, CTTN, DDX3X, DGCR6L, DIDO1, DMAP1, DNAAF5, DOK7, DTYMK, DUSP22, DVL1, DYNC2I2, EGFL7, EID1, EIPR1, EMC10, EMILIN1, EPN1, EPN2, EVA1B, EVL, FAF2, FAM43A, FANCA, FARP2, FBXL15, FBXL17, FBXL18, FBXW5, FKBP15, FLCN, FSCN1, FYCO1, FZD8, G6PD, GATD1, GATD3, GCSH, GPC1, GPSM1, GPT, GTSE1, HBQ1, HCFC1, HCFC1R1, HEXD, HGS, HIC1, HLX, HM13, HMGB2, HOMER3, HTRA3, HTT, IGFALS, INF2, INPP5E, INTS1, IRAK1, IRF2BP1, JAG2, JUND, KIAA2013, KLF2, KMT5C, LAMA5, LENG8, LETM1, LLGL1, LRATD1, LRP3, LRRC45, LRWD1, LYPD1, LZTS2, MAMDC4, MAPK1, MCRIP1, MDK, MED25, METTL26, MIB2, MIEF2, MMP23B, MPG, MRPL11, MRPS12, MRPS26, MTA1, MTG2, MYDGF, NAA60, NBL1, NCAM2, NCOR1, NDC1, NDUFAB1, NDUFB10, NDUFS6, NDUFV3, NELFA, NFKBIB, NKD2, NOP53, NOTCH1, NPRL3, NR2C2, NR3C1, NSD2, NSG1, NSMF, NUDT14, NUMA1, NUMBL, OGFR, PCYOX1L, PEX10, PHLDA2, PHRF1, PIM3, PKD1, PLEC, PLXNB3, POFUT2, POLD1, PPARGC1B, PPDPF, PPP6R1, PPP6R2, PRDX4, PRKAA2, PRR12, PRXL2B, PSMD8, PSMG4, PTPN1, PTRH1, PXDC1, PXDN, PYCR3, RAI1, RAP2B, REX1BD, RGS19, RHBDD3, RINT1, RNF166, RNF20, RNH1, RNPEPL1, RREB1, RXRA, SART1, SCAF1, SCAND1, SCARF2, SCRIB, SELENOH, SH3TC1, SIRT5, SIVA1, SIX5, SKI, SLC16A3, SLC19A1, SLC2A4RG, SLC35H1, SLC75A1, SMARCE1, SNRNP70, SPAG8, SPSB3, SPTY2D1, SREBF1, SRP9, SSBP4, TAB2, TCEA2, TCOF1, TELO2, THAP11, THBD, TIGD2, TMEM11, TNRC18, TOLLIP, TONSL, TP53I13, TPGS1, TRAF2, TRIP6, TSC22D4, TSLIG3B, TSSC4, TTYH3, UBE2O, UCKL1, VWA1, WDR90, WFIKKN1, YDJC, YEATS4, YIF1B, ZC3H3, ZFYVE21, ZNF219, ZNF444, ZNF503, ZNF575, ZNF771, ZNHIT3

Column: 40104_2022_730_MOESM1_ESM.xlsx-Females_vs_Males_across_all-Gene_symbol
Caption: A total of 3**1**  Additional file 1: Table S1. Full list of the DEG for each pair of comparison
Genes (11): DDX3X, DMD, EIF1AX, EIF2S3, FUNDC1, KDM6A, PRKX, TXLNG, UNC13D, USP9X, ZFX

Column: 40104_2022_730_MOESM1_ESM.xlsx-Female_vs_Male_in_CON-Gene_symbol
Caption: A total of 3**1**  Additional file 1: Table S1. Full list of the DEG for each pair of comparison
Genes (12): DDX3X, DMD, EIF1AX, EIF2S3, FAM120B, FAM43A, FUNDC1, KDM6A, SRRM1, TXLNG, USP9X, ZFX

Column: 40104_2022_730_MOESM1_ESM.xlsx-Female_vs_Male_in_HS-Gene_symbol
Caption: A total of 3**1**  Additional file 1: Table S1. Full list of the DEG for each pair of comparison
Genes (11): DDX3X, EIF1AX, EIF2S3, FUNDC1, KDM6A, MTCL3, PRKX, TXLNG, UNC13D, USP9X, ZFX

Column: 40104_2022_Article_730.nxml--Gene_symbol
Caption: A total of 31,907 genes were annotated in pig fetal LD muscles, of which 13,**2**  A subset of differentially expressed genes that includes the top five most up- and downregulated genes by fold change, and genes involved in transcription, angiogenesis, fibrogenesis and metabolism that are a particular focus herein for the comparison of heat stress (HS, n = 17) vs. control (CON, n = 10) groups in female fetal longissimus dorsi (LD) muscles at fetal d 60 ageNCAM2APELACCBE1PRKAA2ZNHIT3ACACANR3C1MAPK1COL4A2PXDNCOL6A2NCOR1DMAP1RXRAEPN2SREBF1IRAK1NOTCH1PPARGC1BEID1JAG2TRAF2TOLLIPLAMA5SLC2A4RGEPN1COL18A1KLF2CDC42EP5RN5-8SB3GALT6SCAND1LYPD1
Genes (32): ACACA, APELA, B3GALT6, CCBE1, CDC42EP5, COL18A1, COL4A2, COL6A2, DMAP1, EID1, EPN1, EPN2, IRAK1, JAG2, KLF2, LAMA5, LYPD1, MAPK1, NCAM2, NCOR1, NOTCH1, NR3C1, PPARGC1B, PRKAA2, PXDN, RXRA, SCAND1, SLC2A4RG, SREBF1, TOLLIP, TRAF2, ZNHIT3
